Paper: PMC11239077
Source: Rummagene, which extracts columns of genes from supplementary tables. Genes are given as human symbols even where the study used another organism, and not in the table's order.

Column: ppat.1012282.s015.xlsx-Day1-Day0_comparison-Name
Genes (736): A1BG, AADAC, AADACL2, ABCA6, ABCC5, ABCD2, ABCG1, ACTG1, ACTR3C, ADAM20, ADAM21, ADAM8, ADCY4, ADGRL3, ADGRV1, ADH1A, ADH1C, ADH7, ADM, ADSS1, AFG2A, AGPS, AK4, AKAP12, AKAP17A, AKAP6, AKR1B10, AKR1C3, ALDH1A1, ALDH4A1, ALDOA, ALDOC, AMOT, AMTN, ANGPT1, ANGPTL2, ANGPTL4, ANK1, ANK3, ANKRD36B, ANKRD37, ANKUB1, ANTXR1, ANXA10, AOC2, AOC3, APBB3, APELA, APLN, APOBEC3A, APOBEC3B, APOBEC4, APOL1, APOL2, ARFGAP1, ARG2, ARHGAP10, ARID3A, ARID3B, ARL5B, ARRB2, ARRDC2, ARSI, ASB14, ASB15, ASRGL1, ATF3, ATP12A, ATP13A5, ATP1A2, ATP1B3, ATP2A1, ATP8A1, ATP8B3, ATP8B4, AVIL, AXIN2, AXL, B3GNT4, BAALC, BCL11B, BCL2A1, BEAN1, BEND6, BIN2, BIRC3, BLM, BLVRB, BMP2, BMPR1B, BNC2, BNIP3, BNIP5, BPIFA2, BRCA1, BST1, BUB1B, C1orf54, C20orf204, C4orf54, C9orf152, CA9, CAMK2N1, CAPN9, CAPNS2, CCDC183, CCDC3, CCDC81, CCDC88B, CCDC89, CCN1, CCN5, CCNB1, CCNI, CCNY, CD300A, CD36, CD38, CD68, CD83, CD96, CDC42EP1, CDC42EP2, CDC45, CDCA7, CDCP1, CDHR5, CDK18, CDKL1, CDKN1C, CEACAM7, CEL, CENPF, CEP295NL, CEP55, CEP78, CFAP107, CFAP206, CFL2, CFTR, CGB7, CHL1, CHP2, CHST9, CKMT1A, CKMT1B, CLDN10, CLDN22, CLDN4, CLDN7, CMSS1, CNTN2, COL13A1, COXFA4L2, COXFA4L3, CRLF1, CROT, CRTAC1, CRYAB, CRYBG2, CRYM, CSNK1E, CSRNP1, CSTB, CTSC, CXCL14, CYBRD1, CYP1A1, CYP2A13, CYP2A6, CYP2B6, CYP2C18, CYP2F1, CYP2J2, CYP39A1, CYP4B1, CYP4X1, DAB2, DAPK3, DAPL1, DCUN1D3, DDIT3, DEFB1, DENND1C, DEPDC1B, DHRS3, DIRAS1, DKK4, DLGAP5, DNAJC25, DPYSL3, DSN1, DTD2, DTHD1, DTL, DTWD2, DUOXA2, DUSP19, DUSP8, DYNLT5, E2F1, E2F2, ECHDC1, ECM1, ECT2, EDN1, EDN2, EEF1A2, EFEMP2, EGFL6, EGLN3, EHD1, EHD2, EIF4EBP1, ELAPOR1, EMP1, EMP3, ENO2, ENOX2, ENTPD3, ENTPD5, EPHA1, EPPIN, EPS8L1, EPS8L3, ERICH5, ERN2, ERO1A, ERRFI1, ESAM, ESCO2, FA2H, FAIM2, FAM13C, FAM219A, FAM3D, FAM47E-STBD1, FAT4, FBP1, FGF11, FILIP1, FLT1, FMO2, FNDC4, FOXD1, FOXP2, FSIP1, FTH1, FTL, FUT3, G0S2, GABARAPL1, GABRP, GABRQ, GAD1, GADD45A, GADD45B, GALNT12, GAPDH, GAS7, GBP2, GDF15, GET1-SH3BGR, GINS1, GMNC, GPAT3, GPD1L, GPI, GPR135, GPR157, GPR37L1, GPRC5A, GPSM1, GPX2, GRB7, GSDMC, GSTA1, GSTA2, GSTA4, H1-0, H3C2, HAP1, HCFC1R1, HELLS, HEPACAM2, HEPHL1, HIC1, HILPDA, HK2, HLA-DMB, HLA-DQB1, HLA-G, HMGCS2, HMOX1, HNMT, HPGD, HSD11B1, HSD17B10, HSD17B14, HSPA1B, HSPA6, HTR3B, HYLS1, IDH1, IGFBP3, IGFBP5, IGSF10, IL1A, IL1B, IL23A, IL2RG, IL33, IL36A, IL36G, IL36RN, IP6K3, IRAG1, IRAG2, IRAK1BP1, ISG20, ISM2, ITGA5, ITGB8, ITPR1, IZUMO4, JPH2, JUND, KCND1, KCNE1, KCNJ16, KCNK1, KCNK3, KCNK5, KCNMA1, KDELR3, KDR, KIF18A, KIF18B, KIF20A, KIF21A, KIF24, KIF4A, KIF6, KIT, KLHL13, KLHL15, KLRD1, KPNA7, KRT14, KRT17, KRT31, KRT4, KRT6B, KYAT1, L1CAM, LAMA3, LAMB3, LASP1NB, LATS2, LDHA, LEP, LEPR, LGALS1, LGI1, LMOD1, LMOD2, LOC102723475, LOXL2, LPCAT1, LPIN1, LPIN2, LRIG3, LRP1, LRP4, LRRC18, LRRC8A, LRRN1, LSP1, LUZP2, LY6D, LYNX1, LYPD6B, MACC1, MAFF, MAFK, MALL, MAP1A, MAP2, MAP2K6, MAP3K9, MAP7D2, MAPK8IP3, MB21D2, MBNL3, MCAM, MCM10, MCM3, MED26, MEIS3, MELTF, MEOX1, MGAM, MIEF2, MIF, MIPOL1, MITF, MKI67, MKNK2, MMP9, MNMIP1, MOCOS, MRAP2, MROH9, MT1F, MT1X, MUC21, MXD1, MYADM, MYBL2, MYCT1, MYLK3, NARF, NCAPG, NCAPH, NCKIPSD, NDC1, NDRG1, NECTIN4, NETO2, NFKB2, NHS, NINJ2, NKD1, NMB, NME1, NPC1, NR1D1, NRIP3, NWD2, NXPH4, OAS2, OASL, OCLN, OMG, OPHN1, OSBPL6, P4HA1, P4HA2, PADI2, PAG1, PANK1, PAPSS2, PAQR6, PBK, PCDHB1, PCDHB7, PDGFB, PFKFB4, PFKP, PGF, PGK1, PHF1, PI3, PIGA, PIM1, PIP, PKD1L2, PLA2G10, PLA2G4F, PLAT, PLAU, PLAUR, PLCB4, PLCXD1, PLEKHO1, PLEKHS1, PLOD2, PLXNA3, PMAIP1, PNCK, POLQ, PORCN, POU2F3, PPARD, PPFIA4, PPIL1, PPM1L, PPP1R15A, PPP2R2C, PPP2R5B, PRKAR2B, PRMT3, PROM1, PROSER2, PRR18, PRRX1, PRSS22, PRSS23, PRSS27, PRSS8, PSD2, PSEN2, PSORS1C1, PTAFR, PTGFR, PTGS1, PTHLH, PTPRG, PTPRH, PTPRR, PTPRZ1, PXDN, PYGM, PYHIN1, PZP, RAB37, RAD51AP1, RAP2B, RBM20, RBM24, RBM44, RCN3, RDH13, RELA, RELB, RERG, RGL1, RGS1, RGS16, RGS7BP, RHCG, RHOF, RIPK2, RLBP1, RNASE1, RNASE4, RNASE7, RND1, RNF222, RNF223, RNF39, RNLS, RPGRIP1L, RRAGD, RRAS, RRBP1, RRM2, RSPH4A, S100P, SAMD15, SAMD4A, SAMHD1, SAXO2, SCARB1, SCARF1, SCFD2, SCG5, SCN5A, SCNN1B, SCNN1G, SDC3, SDCBP2, SELENOM, SELL, SELP, SEMA3B, SEMA7A, SERPINB3, SERPINB4, SERPINE1, SERPINI2, SH3BP2, SH3TC1, SHMT1, SIRPB1, SIRPB2, SKP2, SLAMF9, SLC16A3, SLC16A7, SLC17A9, SLC1A3, SLC22A16, SLC25A45, SLC26A9, SLC27A2, SLC28A1, SLC29A4, SLC2A1, SLC2A3, SLC2A4, SLC38A5, SLC47A1, SLC6A8, SLC7A8, SLC9A2, SLC9A4, SLC9A5, SLC9A7, SLC9A9, SLCO4A1, SMURF1, SNAI1, SNCA, SNX31, SOCS1, SOWAHB, SOX2, SOX21, SOX5, SOX9, SP140, SPAG4, SPHK1, SPINK1, SPINK5, SPNS2, SPRR2A, SPRR2D, SPRR2E, SPRR2F, SPTLC3, ST3GAL4, ST8SIA1, ST8SIA6, STAC, STBD1, STC1, STEAP3, STIM2, STIMATE, STK33, STX1A, STXBP4, STXBP5L, SULT1B1, SULT1E1, SULT4A1, SUSD4, SYBU, SYCP2L, SYNGR3, SYT11, TAGAP, TANGO6, TBC1D3L, TBX19, TCEA3, TECRL, TENT5A, TESC, TF, TFCP2L1, TFF1, TFF3, TGFB1, TGM5, THBS1, THEMIS2, TICAM1, TIMP3, TIMP4, TINAGL1, TLCD5, TLE2, TLL1, TMCC3, TMED7-TICAM2, TMEM132B, TMEM139, TMEM17, TMEM171, TMEM212, TMEM238L, TMEM265, TMEM45A, TMEM91, TMPRSS2, TNFRSF10D, TNIP1, TNNT1, TNNT2, TNS1, TNXB, TOMM40L, TOX3, TP53AIP1, TPI1, TPTEP2-CSNK1E, TPX2, TRAPPC2B, TREM1, TRMT9B, TSC22D2, TSPAN11, TSPAN12, TSPAN8, TSPYL2, TTL, TTYH1, TUBA1A, TUBB4B, TUFT1, UBXN10, UGT2A1, UHRF1, ULK1, UNC13D, UPK1A, UPP1, UQCRHL, USP13, VASN, VAV3, VEGFA, VGLL3, VIM, VLDLR, VSNL1, VTCN1, VWA2, WDR35, WDR45B, WFDC5, XDH, XG, YOD1, ZBTB43, ZFP57, ZMYND15, ZNF474, ZNF69, ZNF841, ZRANB3, ZSWIM4, ZWINT

Column: ppat.1012282.s015.xlsx-Day1-Day0_comparison-ENSEMBL
Genes (739): A1BG, AADAC, AADACL2, ABCA6, ABCC5, ABCD2, ABCG1, ACTG1, ACTR3C, ADAM20, ADAM21, ADAM8, ADCY4, ADGRL3, ADGRV1, ADH1A, ADH1C, ADH7, ADM, ADSS1, AFG2A, AGPS, AK4, AKAP12, AKAP17A, AKAP6, AKR1B10, AKR1C3, ALDH1A1, ALDH4A1, ALDOA, ALDOC, AMOT, AMTN, ANGPT1, ANGPTL2, ANGPTL4, ANK1, ANK3, ANKRD36B, ANKRD37, ANKUB1, ANTXR1, ANXA10, AOC2, AOC3, APBB3, APELA, APLN, APOBEC3A, APOBEC3B, APOBEC4, APOL1, APOL2, ARFGAP1, ARG2, ARHGAP10, ARID3A, ARID3B, ARL5B, ARRB2, ARRDC2, ARSI, ASB14, ASB15, ASRGL1, ATF3, ATP12A, ATP13A5, ATP1A2, ATP1B3, ATP2A1, ATP8A1, ATP8B3, ATP8B4, AVIL, AXIN2, AXL, B3GNT4, BAALC, BCL11B, BCL2A1, BEAN1, BEND6, BIN2, BIRC3, BLM, BLVRB, BMP2, BMPR1B, BNC2, BNIP3, BNIP5, BPIFA2, BRCA1, BST1, BUB1B, C1orf54, C20orf204, C4orf54, C9orf152, CA9, CAMK2N1, CAPN9, CAPNS2, CCDC183, CCDC3, CCDC81, CCDC88B, CCDC89, CCN1, CCN5, CCNB1, CCNI, CCNY, CD300A, CD36, CD38, CD68, CD83, CD96, CDC42EP1, CDC42EP2, CDC45, CDCA7, CDCP1, CDHR5, CDK18, CDKL1, CDKN1C, CEACAM7, CEL, CENPF, CEP295NL, CEP55, CEP78, CFAP107, CFAP206, CFL2, CFTR, CGB7, CHD9NB, CHL1, CHP2, CHST9, CKMT1A, CKMT1B, CLDN10, CLDN22, CLDN4, CLDN7, CMSS1, CNTN2, COL13A1, COXFA4L2, COXFA4L3, CRLF1, CROT, CRTAC1, CRYAB, CRYBG2, CRYM, CSNK1E, CSRNP1, CSTB, CTSC, CXCL14, CYBRD1, CYP1A1, CYP2A13, CYP2A6, CYP2B6, CYP2C18, CYP2F1, CYP2J2, CYP39A1, CYP4B1, CYP4X1, DAB2, DAPK3, DAPL1, DCUN1D3, DDIT3, DEFB1, DENND1C, DEPDC1B, DHRS3, DIRAS1, DKK4, DLGAP5, DNAJC25, DPYSL3, DSN1, DTD2, DTHD1, DTL, DTWD2, DUOXA2, DUSP19, DUSP8, DYNLT5, E2F1, E2F2, ECHDC1, ECM1, ECT2, EDN1, EDN2, EEF1A2, EFEMP2, EGFL6, EGLN3, EHD1, EHD2, EIF4EBP1, ELAPOR1, EMP1, EMP3, ENO2, ENOX2, ENTPD3, ENTPD5, EPHA1, EPPIN, EPS8L1, EPS8L3, ERICH5, ERN2, ERO1A, ERRFI1, ESAM, ESCO2, FA2H, FAIM2, FAM13C, FAM219A, FAM246C, FAM3D, FAM47E-STBD1, FAT4, FBP1, FGF11, FILIP1, FLT1, FMO2, FNDC4, FOXD1, FOXP2, FSIP1, FTH1, FTL, FUT3, G0S2, GABARAPL1, GABRP, GABRQ, GAD1, GADD45A, GADD45B, GALNT12, GAPDH, GAS7, GBP2, GDF15, GET1-SH3BGR, GINS1, GMNC, GPAT3, GPD1L, GPI, GPR135, GPR157, GPR37L1, GPRC5A, GPSM1, GPX2, GRB7, GSDMC, GSTA1, GSTA2, GSTA4, H1-0, H3C2, HAP1, HCFC1R1, HELLS, HEPACAM2, HEPHL1, HIC1, HILPDA, HK2, HLA-DMB, HLA-DQB1, HLA-G, HMGCS2, HMOX1, HNMT, HPGD, HSD11B1, HSD17B10, HSD17B14, HSPA1B, HSPA6, HTR3B, HYLS1, IDH1, IGFBP3, IGFBP5, IGSF10, IL1A, IL1B, IL23A, IL2RG, IL33, IL36A, IL36G, IL36RN, IP6K3, IRAG1, IRAG2, IRAK1BP1, ISG20, ISM2, ITGA5, ITGB8, ITPR1, IZUMO4, JPH2, JUND, KCND1, KCNE1, KCNJ16, KCNK1, KCNK3, KCNK5, KCNMA1, KDELR3, KDR, KIF18A, KIF18B, KIF20A, KIF21A, KIF24, KIF4A, KIF6, KIT, KLHL13, KLHL15, KLRD1, KPNA7, KRT14, KRT17, KRT31, KRT4, KRT6B, KYAT1, L1CAM, LAMA3, LAMB3, LASP1NB, LATS2, LDHA, LEP, LEPR, LGALS1, LGI1, LMOD1, LMOD2, LOC102723475, LOC102724428, LOXL2, LPCAT1, LPIN1, LPIN2, LRIG3, LRP1, LRP4, LRRC18, LRRC8A, LRRN1, LSP1, LUZP2, LY6D, LYNX1, LYPD6B, MACC1, MAFF, MAFK, MALL, MAP1A, MAP2, MAP2K6, MAP3K9, MAP7D2, MAPK8IP3, MB21D2, MBNL3, MCAM, MCM10, MCM3, MED26, MEIS3, MELTF, MEOX1, MGAM, MIEF2, MIF, MIPOL1, MITF, MKI67, MKNK2, MMP9, MNMIP1, MOCOS, MRAP2, MROH9, MT1F, MT1X, MUC21, MXD1, MYADM, MYBL2, MYCT1, MYLK3, NARF, NCAPG, NCAPH, NCKIPSD, NDC1, NDRG1, NECTIN4, NETO2, NFKB2, NHS, NINJ2, NKD1, NMB, NME1, NPC1, NR1D1, NRIP3, NWD2, NXPH4, OAS2, OASL, OCLN, OMG, OPHN1, OSBPL6, P4HA1, P4HA2, PADI2, PAG1, PANK1, PAPSS2, PAQR6, PBK, PCDHB1, PCDHB7, PDGFB, PFKFB4, PFKP, PGF, PGK1, PHF1, PI3, PIGA, PIM1, PIP, PKD1L2, PLA2G10, PLA2G4F, PLAT, PLAU, PLAUR, PLCB4, PLCXD1, PLEKHO1, PLEKHS1, PLOD2, PLXNA3, PMAIP1, PNCK, POLQ, PORCN, POU2F3, PPARD, PPFIA4, PPIL1, PPM1L, PPP1R15A, PPP2R2C, PPP2R5B, PRKAR2B, PRMT3, PROM1, PROSER2, PRR18, PRRX1, PRSS22, PRSS23, PRSS27, PRSS8, PSD2, PSEN2, PSORS1C1, PTAFR, PTGFR, PTGS1, PTHLH, PTPRG, PTPRH, PTPRR, PTPRZ1, PXDN, PYGM, PYHIN1, PZP, RAB37, RAD51AP1, RAP2B, RBM20, RBM24, RBM44, RCN3, RDH13, RELA, RELB, RERG, RGL1, RGS1, RGS16, RGS7BP, RHCG, RHOF, RIPK2, RLBP1, RNASE1, RNASE4, RNASE7, RND1, RNF222, RNF223, RNF39, RNLS, RPGRIP1L, RRAGD, RRAS, RRBP1, RRM2, RSPH4A, S100P, SAMD15, SAMD4A, SAMHD1, SAXO2, SCARB1, SCARF1, SCFD2, SCG5, SCN5A, SCNN1B, SCNN1G, SDC3, SDCBP2, SELENOM, SELL, SELP, SEMA3B, SEMA7A, SERPINB3, SERPINB4, SERPINE1, SERPINI2, SH3BP2, SH3TC1, SHMT1, SIRPB1, SIRPB2, SKP2, SLAMF9, SLC16A3, SLC16A7, SLC17A9, SLC1A3, SLC22A16, SLC25A45, SLC26A9, SLC27A2, SLC28A1, SLC29A4, SLC2A1, SLC2A3, SLC2A4, SLC38A5, SLC47A1, SLC6A8, SLC7A8, SLC9A2, SLC9A4, SLC9A5, SLC9A7, SLC9A9, SLCO4A1, SMURF1, SNAI1, SNCA, SNX31, SOCS1, SOWAHB, SOX2, SOX21, SOX5, SOX9, SP140, SPAG4, SPHK1, SPINK1, SPINK5, SPNS2, SPRR2A, SPRR2D, SPRR2E, SPRR2F, SPTLC3, ST3GAL4, ST8SIA1, ST8SIA6, STAC, STBD1, STC1, STEAP3, STIM2, STIMATE, STK33, STX1A, STXBP4, STXBP5L, SULT1B1, SULT1E1, SULT4A1, SUSD4, SYBU, SYCP2L, SYNGR3, SYT11, TAGAP, TANGO6, TBC1D3L, TBX19, TCEA3, TECRL, TENT5A, TESC, TF, TFCP2L1, TFF1, TFF3, TGFB1, TGM5, THBS1, THEMIS2, TICAM1, TIMP3, TIMP4, TINAGL1, TLCD5, TLE2, TLL1, TMCC3, TMED7-TICAM2, TMEM132B, TMEM139, TMEM17, TMEM171, TMEM212, TMEM238L, TMEM265, TMEM45A, TMEM91, TMPRSS2, TNFRSF10D, TNIP1, TNNT1, TNNT2, TNS1, TNXB, TOMM40L, TOX3, TP53AIP1, TPI1, TPTEP2-CSNK1E, TPX2, TRAPPC2B, TREM1, TRMT9B, TSC22D2, TSPAN11, TSPAN12, TSPAN8, TSPYL2, TTL, TTYH1, TUBA1A, TUBB4B, TUFT1, UBXN10, UGT2A1, UHRF1, ULK1, UNC13D, UPK1A, UPP1, UQCRHL, USP13, VASN, VAV3, VEGFA, VGLL3, VIM, VLDLR, VSNL1, VTCN1, VWA2, WDR35, WDR45B, WFDC5, XDH, XG, YOD1, ZBTB43, ZFP57, ZMYND15, ZNF474, ZNF69, ZNF841, ZRANB3, ZSWIM4, ZWINT

Column: ppat.1012282.s015.xlsx-Day3-Day1_comparison-Name; ppat.1012282.s015.xlsx-Day3-Day1_comparison-ENSEMBL
Genes (503): ABCA12, ABCA13, ABCA6, ABCC1, ABCG1, ACAD8, ACTR3C, ADAM20, ADAM21, ADAMTS4, ADAMTS5, ADCY4, ADH1C, ADM, ADORA2B, ADSS1, ADTRP, AFG2A, AGPS, AK4, AKR1B10, AKR1C1, AKR1C2, ALDH2, ALDH4A1, ALDOA, ALDOC, ALPL, AMTN, ANG, ANGPTL2, ANGPTL4, ANK1, ANKRD37, ANLN, ANOS1, ANTXR1, ANXA10, AOC3, APLN, APOL1, APOL2, ARHGAP10, ARHGAP26, ARID3A, ARL5B, ARLN, ARRDC2, ARRDC4, ARSI, ASB15, ASRGL1, ATP13A5, ATP1B3, AVIL, B3GNT6, BEND6, BICDL1, BMP3, BMPR1B, BNIP3, BNIP3L, C2CD4A, C4orf54, C9orf152, CA9, CADM4, CAMK2N1, CBS, CCDC183, CCDC28A, CCDC3, CCL2, CCL20, CCL5, CCN4, CCN5, CCNY, CD177, CD300A, CD36, CD68, CDC20B, CDC25B, CDCP1, CDH19, CDKL5, CECR2, CFB, CFTR, CHL1, CHODL, CHP2, CHRNA7, CHST4, CKMT1B, CLDN10, CLDN22, CLDN4, CLDN8, CLDN9, CLGN, CMSS1, CNTN2, CNTNAP2, COL3A1, COXFA4L2, CPT1A, CREB3L1, CREG2, CROT, CRYAB, CRYBG2, CRYM, CSF3, CSTB, CTSC, CX3CL1, CXCL1, CXCL10, CXCL11, CXCL14, CXCL3, CXCL5, CXCL6, CXCL9, CYP24A1, CYP2A13, CYP2F1, CYP2J2, CYP4X1, DEFB1, DEFB4A, DKK4, DNAJB1, DNAJB4, DNAJC25, DOC2B, DOCK4, DPP4, DPYSL3, DRAM1, DSN1, DTWD2, DUOX2, ECHDC1, EDN1, EDN2, EGFL6, EGLN3, EMP1, ENO2, ENPP6, EPB41L4B, EPHB6, EPHX1, EPSTI1, ERN2, ERO1A, ESAM, ETV4, FA2H, FAM3D, FBP1, FCGBP, FEZ1, FGF11, FGFR2, FHOD3, FLT1, FMO2, FNDC4, FRY, FTL, FUT8, GAD1, GALNT12, GAPDH, GASK1B, GCNT3, GET1-SH3BGR, GHR, GLI1, GPI, GPR160, GPR37L1, GPRC5A, GPX2, GSDMC, GSTA1, GSTA4, HDAC5, HERC5, HIF1A, HILPDA, HK2, HLA-DMB, HLA-G, HLF, HMGCS2, HNMT, HOPX, HPGD, HS3ST1, HS3ST4, HSD11B1, HSD17B10, HSD17B14, HSPA1A, HSPA1B, HSPA6, HTR3B, ICOS, IDH1, IDO1, IFI27, IFI44, IFI44L, IFI6, IFIT1, IFIT3, IFITM1, IFITM3, IGFBP3, IGFBP5, IGSF10, IKBKE, IL32, IL33, IL36A, IL36RN, IRAK3, IRF5, ISM2, ITGAM, IZUMO4, JPH2, KATNBL1, KCND1, KCNE1, KCNJ15, KCNK3, KCNK5, KCNMA1, KDELR3, KIT, KLHDC7B, KMO, KPNA7, KRT80, KYAT1, KYNU, LAMA2, LAMP3, LAPTM5, LARGE2, LATS2, LCN2, LDHA, LEP, LGALS1, LGALS9B, LGALS9C, LGI1, LMO4, LOC102723475, LOXL2, LPIN2, LRP12, LRP4, LRRN1, LSP1, LUZP2, LY6D, LYNX1, LYPD6B, MALL, MAN1A1, MAP2, MAP7D2, MAPK8IP3, MB, MCAM, MCF2L, MCM10, ME1, METTL8, MGAM, MIEF2, MITF, MKNK2, MMP13, MMP15, MNMIP1, MOCOS, MOCS1, MRAS, MT2A, MUC21, MUC5AC, MX1, MX2, MXI1, MYBL2, NARF, NAXE, NCKIPSD, NDRG1, NETO2, NEURL1B, NKD1, NKX3-1, NMB, NME1, NMU, NOX1, NPC1, NPL, NRIP3, NUDT11, NXPH4, OAS2, OAS3, OCLN, ODC1, OMG, OR2I1, P4HA1, P4HA2, PADI1, PAG1, PCDH7, PCK2, PDZK1IP1, PFKFB4, PFKP, PGF, PGK1, PGLYRP4, PHF1, PHGDH, PI3, PID1, PLA2G4A, PLAUR, PLEKHS1, PLOD2, PLXDC2, PNCK, PNMA6A, PON2, PON3, PORCN, PPFIA4, PPIL1, PPP1R3C, PPP2R2C, PRELP, PRKAR2B, PRSS23, PSAT1, PSD2, PTGES, PTGES2, PTGFR, PTGS1, PTGS2, PTHLH, PTMS, PTPRG, PTPRQ, PTPRZ1, PYHIN1, RAB33B, RAB37, RASSF2, RCAN1, RCN3, RGL1, RGS7BP, RHCG, RIGI, RIMKLA, RNASE4, RNF150, RNF222, ROS1, RRAGD, S100A8, S100A9, SAA1, SAA2, SCARB1, SDC3, SDCBP2, SEC23A, SELL, SELP, SEMA3B, SERPINB3, SERPINB4, SIRPB1, SLAMF9, SLC12A2, SLC16A7, SLC1A3, SLC26A4, SLC28A1, SLC29A4, SLC2A1, SLC2A3, SLC2A6, SLC5A5, SLC5A8, SLC6A14, SLC6A15, SLC6A20, SLC6A8, SLC7A11, SLC7A7, SLC7A8, SLC8A2, SLC9A3, SLC9A5, SLCO1B3, SLFN11, SNCA, SPAG4, SPINK7, SPNS2, ST3GAL4, ST8SIA6, STC1, STEAP1, STEAP2, STRA6, SULF1, SULT1B1, SULT1C2, SULT1E1, SUSD4, SYNPO2, SYT11, TBX19, TCAF2, TEAD2, TECRL, TF, TFCP2L1, TFF1, TFF3, TGM5, THEMIS2, THSD1, TIMP3, TLL1, TLR7, TMED7-TICAM2, TMEM178B, TMEM40, TMEM74B, TMEM91, TMPRSS11B, TMPRSS11E, TNC, TNFAIP2, TNFAIP6, TNFSF10, TNFSF15, TNIP3, TNNT1, TNNT2, TNS1, TNXB, TPI1, TREM1, TRIM31, TRMT9B, TSPAN11, TSPAN7, TSPAN8, TSPYL2, TTYH1, TUBA1A, TUBB4B, UBD, UGT1A6, UGT1A8, UPK1A, VLDLR, VSNL1, WARS1, WASF2, WDR45B, WNT10A, WNT4, XAF1, XG, YOD1, ZBTB43, ZNF331, ZNF483, ZNF648

Column: ppat.1012282.s015.xlsx-Day7-Day3_comparison-Name; ppat.1012282.s015.xlsx-Day7-Day3_comparison-ENSEMBL
Genes (120): ABCA6, ADGRL3, AKAP12, AKR1B10, AMTN, ANKRD1, AQP5, ATP13A5, BIRC5, C4orf54, CA2, CALB2, CCDC3, CCL2, CD36, CEP55, CHP2, CLCA4, CLU, CNTN1, CSF2, CXCL13, CYP1A1, CYP24A1, CYP2C18, DAPL1, DOC2B, DPP4, ECM1, EDN1, EGFL6, ELAPOR1, EPAS1, FBN1, FGF2, FGF5, FMO2, FN1, FOLR3, FREM2, G0S2, GOLGA8F, GPC6, GPX2, GSTA1, GSTA2, GSTA4, H3C2, H3C3, HBEGF, HJURP, HMGCS2, HS3ST2, HSD17B13, HYAL1, IGFBP6, IL1A, IL1B, IL33, IL36G, INHBA, IQGAP3, KCNN3, KIF23, KRT13, KRT14, KRT4, KRT6B, KRT75, LAMB4, LGI1, LOXL2, LUZP2, LY6D, MAP2K6, MCM10, MKI67, MUC5B, MYBL2, NAV3, NCAPG, NDRG4, NTS, NWD2, PBK, PDGFB, PGBD5, PLA2G4F, PNLIPRP3, POPDC1, POU2F2, PTGFR, PTPRZ1, RARRES2, RNASE7, RRM2, SCGB1A1, SELENBP1, SELL, SEMA7A, SERPINB11, SERPINB3, SERPINB4, SHISAL1, SLC4A4, SLC5A5, SLCO4C1, SPINK5, STATH, SULF1, SYT14, TAGLN, TCN1, TMPRSS11A, TMPRSS11D, TNF, TNNT3, UNC5D, VMO1, WNT7A

Column: ppat.1012282.s015.xlsx-Day14-Day7_comparison-Name
Genes (126): ACTN1, ADH1C, ADH7, ALDH1A1, ALOX15, ANPEP, AQP5, ARHGDIB, ATP10B, B4GALNT2, C1QTNF1, CALHM5, CCDC3, CCDC9B, CCL2, CCN1, CCN2, CLCA4, CLEC5A, CLU, COL16A1, COL22A1, COL4A1, COL4A2, COL5A2, CSF1, CSGALNACT1, CXCL2, CXCL5, CYP1A1, CYP1B1, CYP24A1, CYP26A1, CYP2F1, CYP4B1, DGKI, DKK3, DYSF, EDN1, ELAPOR1, EREG, FABP5, FADS3, FAM3D, FAP, FBN1, FEZ1, FGF2, FGFBP1, FILIP1L, FLRT2, FMO2, FN1, FTH1, G0S2, GDF15, GPC6, GPR157, GPR176, GSTA1, HEPHL1, HKDC1, HMGCS2, HPGD, HSPG2, HTR1D, ICAM1, IL1B, IL32, IL33, IL36G, INHBA, ITGB3, KMO, KRT13, KRT4, KRT6B, L1CAM, LIF, LOXL2, MALL, MELTF, MMP12, MMP7, MT-ATP6, MT-ND1, MUC2, MUC4, MUC5AC, NDRG4, NNMT, ODC1, OLFM4, PAMR1, PAPPA, PGBD5, PLAU, PLEKHB1, PRSS1, PTPRZ1, RASD2, RND1, ROS1, SELENBP1, SEMA7A, SERPINA3, SERPINB3, SERPINB7, SLC16A9, SLC30A4, SLC39A14, SOCS3, SOX21, SPINK5, SPRR2D, SPRR2E, SV2B, TCN1, THEMIS2, TINAGL1, TMEM156, TNF, TRNP1, UGT2A1, VGLL3, WNK2

Column: ppat.1012282.s015.xlsx-Day14-Day7_comparison-ENSEMBL
Genes (124): ACTN1, ADH1C, ADH7, ALDH1A1, ALOX15, ANPEP, AQP5, ARHGDIB, ATP10B, B4GALNT2, C1QTNF1, CALHM5, CCDC3, CCDC9B, CCL2, CCN1, CCN2, CLCA4, CLEC5A, CLU, COL16A1, COL22A1, COL4A1, COL4A2, COL5A2, CSF1, CSGALNACT1, CXCL2, CXCL5, CYP1A1, CYP1B1, CYP24A1, CYP26A1, CYP2F1, CYP4B1, DGKI, DKK3, DYSF, EDN1, ELAPOR1, EREG, FABP5, FADS3, FAM3D, FAP, FBN1, FEZ1, FGF2, FGFBP1, FILIP1L, FLRT2, FMO2, FN1, FTH1, G0S2, GDF15, GPC6, GPR157, GPR176, GSTA1, HEPHL1, HKDC1, HMGCS2, HPGD, HSPG2, HTR1D, ICAM1, IL1B, IL32, IL33, IL36G, INHBA, ITGB3, KMO, KRT13, KRT4, KRT6B, L1CAM, LIF, LOXL2, MALL, MELTF, MMP12, MMP7, MUC2, MUC4, MUC5AC, NDRG4, NNMT, ODC1, OLFM4, PAMR1, PAPPA, PGBD5, PLAU, PLEKHB1, PRSS1, PTPRZ1, RASD2, RND1, ROS1, SELENBP1, SEMA7A, SERPINA3, SERPINB3, SERPINB7, SLC16A9, SLC30A4, SLC39A14, SOCS3, SOX21, SPINK5, SPRR2D, SPRR2E, SV2B, TCN1, THEMIS2, TINAGL1, TMEM156, TNF, TRNP1, UGT2A1, VGLL3, WNK2

Column: ppat.1012282.s018.xlsx-RPKM_ML_genes-Gene
Genes (31): ADGRE2, CCDC88B, CD83, COL4A3, COL6A1, CPXM1, CYP21A2, FEV, GJC1, GNRHR, GRIP2, HRH2, IL4I1, KCNA1, KIF12, KIRREL2, MAGED4, MAGED4B, MAP7D1, MRGPRX3, OTOP3, PHETA1, PHLDA2, PNLIPRP1, ROR2, SPTA1, TNFRSF12A, VWCE, WFDC1, ZNF107, ZNF728
